Paper: PMC7119101
Source: Rummagene, which extracts columns of genes from supplementary tables. Genes are given as human symbols even where the study used another organism, and not in the table's order.

Column: Table_3.DOC-0-Gene
Caption: “Bladder neoplasm” was surveyed. Figure 1 shows a graphical representation of both networks, and **Supplementary Table 3**  Click here for additional data file
Genes (51): MTOR, MPO, IL2, FAS, FGFR3, ESR1, UGT2B7, SOD2, CSF3, CDH1, RB1, IFNA2, TERT, PTGS2, CDKN1A, PSCA, TP53, RASSF1, IGFBP3, NQO1, HRAS, LOXL4, GSTM1, GPX1, TACC3, ERCC4, ERBB3, NAT2, GLI1, TSC1, NAT1, GSTZ1, TYMP, IGF1, GSTP1, PRSS3, EGFR, CXCL8, TNF, CYP4B1, ESR2, MYC, ERCC2, KRAS, POLB, MTHFR, STAG2, KLF5, CDKN2A, KDM6A, CCNE1
